Paper: PMC10312755
Source: Rummagene, which extracts columns of genes from supplementary tables. Genes are given as human symbols even where the study used another organism, and not in the table's order.

Column: nihpp-2023.06.14.544860v1.pdf-0-Gene_symbol
Genes (10): ZNF335 SYVN1 MED15 AASDH OTUD6B ANKRD46 EIF4E PML TCF3 CNOT3
